Paper: PMC9121896
Source: Rummagene, which extracts columns of genes from supplementary tables. Genes are given as human symbols even where the study used another organism, and not in the table's order.

Column: Table_1.docx-0-Patient_ID
Caption: benign testicular diseases with a median age of 40 years (“group C”; details in **Supplementary Table**)  Click here for additional data file
Genes (17): BBS9, C12orf57, C2, C3, C4A, C5, C6, C7, C9, CD82, CKLF, NUCLEOLIN, PLAC8, POLR3G, POLR3H, SUPT20H, TBL1XR1
